Paper: PMC9650540
Gene lists read by software from the paper's tables and supplementary files (Rummagene). Names were converted to human gene symbols, whatever the organism studied; row order is not kept.

Column: Table_6.xlsx-Table_S6-Unnamed_8
Caption: germline variants fulfilling our selection criteria are listed for the DNA glycosylase-associated families in **Table S6**  Click here for additional data file
Genes (697): AASS ABCA1 ABCB1 ABCB7 ABCC10 ABCC3 ABCC8 ABCD1 ABCD4 ABHD16A ABHD4 ACACA ACAD8 ACSBG2 ACSM1 ADAM20 ADAM22 ADAMTS14 ADAMTS2 ADAMTS6 ADCY4 ADGRV1 ADH1B ADSS1 AGBL5 AGMO AHNAK2 AKAP9 AKR1C2 ALOX15 ALPP AMBRA1 AMPD2 ANGPTL6 ANKLE1 ANKRD24 ANKRD36B ANKS3 ANLN ANTXR1 AP1B1 APBA3 APC2 APOB APOOL AQP1 AQP2 AR ARHGAP21 ARHGAP22 ARHGEF10 ARHGEF33 ARID1B ASCL3 ASCL4 ATG4C ATM ATN1 ATP12A ATP6V0A4 B4GALNT1 BBS9 BCAR3 BEND4 BEST4 BID BLMH BMP5 BMPR1A BNIP2 BRPF3 BTBD10 BTD C1QTNF3 C20orf202 C8orf82 CACNB2 CADPS2 CAGE1 CALHM2 CAP1 CASC3 CATIP CATSPER1 CCDC63 CCDC83 CCDC88C CCDC97 CCNT1 CCR9 CD101 CD177 CDC27 CDH23 CERS2 CERS3 CFAP251 CFAP57 CFAP97 CGN CHD4 CHD5 CIT CLDN3 CLIP2 CLSPN CMKLR2 CNGA2 CNGA3 CNGB3 CNTNAP3B COL18A1 COL1A2 COL4A1 COL4A2 COL7A1 COL9A1 COQ3 CP CPB1 CPEB1 CPSF2 CPZ CRB1 CREB3L3 CRHBP CRISP1 CTBP2 CTNS CTSA CUBN CUL9 CYP24A1 CYP2U1 DAB2IP DBN1 DCAF8 DCHS2 DEFB1 DEFB119 DENND11 DENND4B DEPDC5 DGKH DHCR7 DICER1 DIMT1 DIO2 DIP2A DIXDC1 DLK1 DLL3 DLL4 DMAC2 DMBT1 DMD DMKN DMXL1 DNAH11 DNAH3 DNAH5 DNAH7 DNER DOCK1 DOCK9 DOT1L DPH7 DPP4 DPRX DSG2 DSP DSPP DST DTNB DTX2 DUOXA1 DVL3 EEA1 EEF1AKMT1 EEF1D EFNA1 ELMOD1 EMP1 EMSY ENKD1 ENO4 ENOX1 EPAS1 EPCIP EPHA3 EPHB2 EPPK1 ERICH6 ESF1 ETFA EVC2 EXOSC9 EXTL1 EYA4 F2RL1 FAHD2B FAM149B1 FANCA FARP1 FASTKD5 FBN3 FBXO27 FER1L6 FERMT1 FGGY FHIP2B FHOD1 FLG2 FLNB FLRT1 FOXC2 FOXN3 FRAS1 FREM1 FREM2 FRG1 FRG2C FRY FSD2 FSHR GAD2 GALNT13 GAREM2 GBP1 GCNT3 GDF11 GGT1 GJD3 GK2 GLDC GNG13 GPR151 GPR156 GPR50 GPR63 GPRC5B GPRIN2 GPT2 GRHPR GRIK2 GRIN2C GRK1 GRK4 GTF3C2 GTF3C5 H2BC17 HADH HAPLN3 HBD HDAC4 HERC5 HLA-DRB1 HLCS HMCN1 HMGB1 HMOX2 HOXB5 HSD17B14 HTRA3 HYKK IBTK IFITM3 IFRD1 IFT172 IGFN1 IGHMBP2 IGSF9B IKZF5 ILDR1 INA INCENP IQGAP2 IRAK4 IRF2BPL IRX6 ITGA2 ITGAE ITIH2 ITLN2 ITPK1 ITPRID2 IYD JAML KATNIP KCNJ14 KIAA0040 KIAA0232 KIAA1217 KIF13B KIR2DL4 KIZ KLHL25 KLHL34 KMT2C KMT2D KMT5A KPRP KRT37 KRT73 KRT77 KRT82 KRTAP12-1 KRTAP4-7 KRTAP5-5 KRTAP9-1 KSR1 LAMA2 LAMA5 LCMT2 LCOR LCORL LCT LGI4 LIG3 LILRB3 LIMS1 LINGO4 LIPC LMTK1 LMTK2 LRP4 LRP5 LRRC75A LRTM3 LSG1 LTBP1 MACC1 MAD1L1 MAN2C1 MANSC1 MAP1LC3B2 MARS2 MBD6 MCM2 MDGA2 MDN1 MED12 MED16 MEGF6 MEIS3 MFSD12 MGME1 MID1IP1 MLXIPL MMP10 MMP19 MMP2 MNS1 MPP3 MRO MROH1 MRPS10 MRPS9 MTHFD1 MTMR1 MUC12 MUC2 MUC6 MUSK MUTYH MYH11 MYH13 MYH6 MYH7 MYO10 MYO16 MYO18B MYO19 MYO3A MYO3B MYO6 MYO9A MYOF MYOM2 MYSM1 NAA35 NAALAD2 NBEAL2 NBR1 NCOR2 NDUFV1 NEB NEIL1 NEK1 NEK9 NFIL3 NHERF4 NINL NLRC3 NLRP13 NME8 NOTCH1 NPC1L1 NPRL3 NR2C1 NRXN3 NSMCE1 NSUN6 NTHL1 NUAK2 NUDT18 NUP88 NWD1 OBSCN OCM OGG1 OPLAH OR10H4 OR1J1 OR1Q1 OR2M4 OR4C15 OR52M1 OR5K2 ORAI1 OTOF OXTR P2RY13 P3H1 P4HA3 PABIR1 PACS2 PAK2 PARS2 PCBP2 PCCA PCDHB16 PCDHB9 PCIF1 PCOLCE2 PDE11A PDE4DIP PDE6C PDIA4 PDIA5 PDZD2 PDZRN3 PEX16 PFKFB4 PGM2 PHLDB3 PIK3C3 PIR PKHD1 PLA2G4E PLD2 PLEKHB2 PLXDC1 PLXNB1 PM20D1 PMS1 POMGNT2 POTED PPEF2 PPFIBP1 PPM1F PPM1K PPP1R21 PPP2R1B PRAG1 PRDM5 PREB PRICKLE4 PRKAG2 PRLR PROK2 PRPF8 PRR14 PRSS54 PSMD7 PTPN13 PTPN21 PTPRD PTPRF PVR PYGB PYGL RAB29 RAD50 RAG2 RBM20 RBM42 RCC1 RD3L RELN RFFL RFT1 RGMB RGS12 RHOT2 RIMBP2 RIN1 RIT1 RLN1 RNF115 RNF43 RO60 ROS1 RPF2 RPL29 RPL3L RPS4Y2 RRP9 RSPO4 RTN4 RYR1 SALL1 SAMD9 SARM1 SARS2 SAYSD1 SBF2 SBSN SCARF2 SCN5A SCN9A SCRN2 SEC31A SECISBP2 SELENOO SEMA4F SERPINB4 SERPINB5 SERPINB9 SETX SFI1 SHANK2 SHANK3 SIDT1 SIDT2 SIPA1 SKI SLC15A5 SLC16A7 SLC1A3 SLC22A13 SLC24A1 SLC25A2 SLC25A45 SLC26A1 SLC26A11 SLC27A6 SLC35B1 SLC35B3 SLC35F1 SLC44A4 SLC46A3 SLC4A1 SLC4A9 SLC75A1 SLC7A11 SLC8B1 SLC9A5 SLIT3 SOAT1 SP3 SP9 SPACA4 SPACA9 SPAG17 SPAG9 SPATA31C1 SPATA31D3 SPMAP2L SPNS2 SPOCK2 SQSTM1 SRPX ST6GAL2 STAB2 STAC3 STARD9 STIM1 STK31 SUCLA2 SUOX SUPT20HL1 SYNE1 SYNE2 SYNPO SYT2 SYTL2 TACR2 TAF15 TAF1C TAF3 TAP2 TARBP1 TARS2 TAS1R3 TAS2R46 TBL3 TCHH TCP11L2 TDG TEKT4 TENT2 TENT4B TESMIN TFB1M TG TGM5 TLL2 TLR1 TLR5 TMC3 TMEM135 TMEM191B TMEM252 TMEM38B TMEM9 TMIE TMPRSS13 TMTC4 TNNI2 TOM1 TOR1B TP53TG5 TPCN1 TPX2 TRAF2 TRAM2 TRAPPC11 TREX1 TRIM67 TSLIG3A TSPYL2 TSTD2 TTC21A TTC21B TTC33 TTK TTLL11 TTN TTPA TXLNB TYR UAP1L1 UBA7 UBASH3B UGT2A3 ULK4 UNC13A UNC13C UNC45A UNC5A UQCRC1 USP4 USP40 UTP20 UTRN VEZT VPS13C VPS41 VSIG1 WDFY4 WDR33 WDR74 WDR83 WDR93 WNK4 WRN WWTR1 XIRP1 XIRP2 XKR9 YARS2 YTHDC1 ZC3H12D ZC3H4 ZC3H6 ZDHHC14 ZFP82 ZIC3 ZNF215 ZNF225 ZNF226 ZNF317 ZNF343 ZNF514 ZNF517 ZNF595 ZNF606 ZNF658 ZNF717 ZNF730 ZNF732 ZNF835 ZNF844 ZPBP ZRSR2 ZYG11A

Column: Table_7.xlsx-Table_S7-Unnamed_5
Caption: All somatic variants meeting our selection criteria (VarScan2 p<0.01) are listed in **Table S7**  Click here for additional data file
Genes (1012): AADACL3 AASDH AASS ABCA7 ABCB5 ABCB6 ABCE1 ABI3BP ACCS ACP6 ACP7 ACSF2 ACSM6 ACTL6B ACVR1B ACVR2A ACYP1 ADAM19 ADAM21 ADAMTS14 ADAMTS15 ADAMTS8 ADARB2 ADAT1 ADCY3 ADCY6 ADGRV1 ADM2 ADRA2B ADRA2C AEBP1 AEN AFF3 AFMID AGAP1 AGAP3 AGGF1 AGTR2 AHDC1 ALDH1A3 ALG10 AMER1 ANAPC1 ANK3 ANKRD33 ANKRD36 ANKRD36C ANLN ANO3 ANO8 ANTXR1 AP4B1 APBA1 APBA2 APC APC2 APLP1 APOL1 AR ARHGAP21 ARHGAP32 ARHGAP39 ARHGEF11 ARHGEF26 ARID1A ARID3C ARL13B ARMCX2 ARMCX4 ARSD ASIC4 ASXL1 ATM ATN1 ATOH8 ATP1A2 ATP2C2 ATP6V0E2 ATP6V1C2 ATP7B ATP9B ATXN1 ATXN3 B3GNT6 BABAM1 BAG6 BATF2 BAX BCAS3 BCCIP BCL9 BCL9L BICRA BIN1 BLMH BLOC1S2 BMP2K BNC1 BORCS6 BPTF BRD4 BRDT BRIP1 BSN BSPRY BTBD7 BTD BTN2A1 BTN2A2 C14orf180 C1R C1orf116 C1orf54 C2 C21orf58 C3 C5orf24 CA9 CACNA1A CACNA1G CACNA1H CACNA1I CACNA2D3 CACNB2 CACNG3 CACNG8 CADPS CAMTA1 CASKIN1 CASKIN2 CATSPERE CC2D2B CCAR2 CCDC125 CCDC186 CCDC3 CCDC51 CCDC63 CCDC88C CCDC9B CCKBR CCL21 CCNYL1 CCP110 CCR8 CCSER2 CD101 CD109 CD151 CD209 CD300E CD93 CDC37 CDC42EP1 CDC5L CDCP2 CDHR5 CDKN1C CEMIP CEP112 CEP164 CFAP251 CFC1 CHD3 CHD4 CHD7 CHD8 CHRM4 CHST12 CHTF18 CIC CIITA CINP CIRSR CLDN16 CLEC16A CLEC4M CLIP1 CLPP CLSPN CMTM1 COBLL1 COIL COL24A1 COL4A6 COL5A1 COLEC10 COMMD9 COPS9 COX10 COX18 COX5B CPQ CR1 CRAMP1 CRB2 CROCC CSDE1 CSMD1 CSMD3 CTCFL CTSG CTTNBP2 CXXC5 CYLD CYP2A7 CYP2D6 CYP2U1 CYP4F11 CYP4F22 CYP4X1 CYTH2 DAPL1 DARS2 DAZL DCAF8L2 DCD DCLRE1B DCP1B DCSTAMP DDHD2 DDIT4L DDR2 DDX10 DDX28 DENND2B DENND3 DEPDC7 DGKA DGKH DHCR7 DHPS DHRSX DHX30 DHX8 DHX9 DIDO1 DIP2B DLEC1 DLGAP3 DMXL1 DNAAF8 DNAH1 DNAH6 DNAH7 DNAH8 DNAH9 DNAJC10 DNASE1L3 DOCK11 DOK1 DOK7 DOT1L DPY19L2 DRD5 DSPP DUOX1 DUOX2 DXO DYNC1H1 DYNC2LI1 DYTN E2F8 EFEMP2 EGLN2 EHBP1L1 EHMT2 EIF4E1B ELAVL3 ELF1 ELP3 EML5 ENAH ENC1 ENGASE ENO1 ENPP2 EOMES EP300 EPHX3 EPHX4 ERGIC3 ERICH3 ERN1 ESPL1 ESPN F11 F2R F7 F8 FAF1 FAM111A FAM120B FAM131C FAM171A1 FAM186A FAM221B FAM3D FASTK FBL FBLN1 FBRSL1 FBXL16 FBXO11 FBXO45 FBXW5 FGGY FJX1 FLCN FLG2 FLNB FLT4 FLYWCH1 FNDC1 FNDC4 FOLR3 FOXF1 FOXF2 FOXN1 FRAS1 FRZB FSIP2 FTMT FXYD3 GAL3ST3 GALNT5 GALR1 GANAB GAREM1 GARRE1 GBP7 GCGR GCNA GGA3 GIMAP2 GIMAP8 GINS1 GJC2 GLRA1 GLS GLYR1 GNA11 GNL3L GOLGA5 GOLGA6B GOLGA6L1 GOLGA6L2 GOLGA6L6 GOT1L1 GPNMB GPR179 GPR45 GPT GRAP2 GRIN1 GRIN2C GRIP1 GSE1 GTF2H4 GTPBP2 GZF1 H3C6 HAGHL HAP1 HAVCR1 HCN2 HCN3 HDAC7 HEATR5B HELZ2 HEPACAM HERC2 HGFAC HNF1A HNRNPF HNRNPL HOXB7 HOXD8 HP1BP3 HPX HRC HRCT1 HRH3 HS3ST6 HS6ST1 HSD11B1L HSPA6 HTT ICOSLG IER5L IFNL4 IFT140 IFT172 IFT43 IGFN1 IGSF21 IL17RA IL27 IL32 IMPDH1 INO80E INSRR IPO4 IPO5 ITGA7 ITPR2 IVL IWS1 JAM3 JARID2 JMJD1C JMY JPH3 JPH4 KANK1 KAT2A KAT6B KBTBD7 KCNA5 KCNB2 KCND3 KCNG3 KCNN3 KCNS2 KCTD12 KCTD16 KCTD18 KDM5C KDM6B KHDC4 KIF17 KIF1C KIF20B KIF26B KIF4A KIF5A KIFAP3 KIFBP KIRREL3 KL KLHDC10 KLHL22 KLHL6 KLK12 KLK13 KMT2B KMT2C KNDC1 KRABD1 KRAS KRT8 KRT81 KRTAP10-12 KRTAP10-6 KRTAP10-7 KRTAP4-11 KRTAP4-3 KRTAP4-4 KRTAP4-5 KRTAP4-9 KRTAP5-4 KRTAP5-5 KRTAP5-7 KRTAP9-1 KRTAP9-4 KXD1 L1TD1 LAMB4 LCE4A LCN8 LCNL1 LCORL LGALS9C LILRA1 LILRB4 LMBRD1 LMF2 LMOD3 LNPEP LNX1 LPIN1 LRIF1 LRIT2 LRP1B LRP5 LRRC26 LRRC37B LRRC45 LUC7L3 MACF1 MACROD1 MAGEB1 MALRD1 MAML1 MAML2 MAP10 MAP1A MAP1B MAP3K21 MAP3K9 MAP6 MAPRE3 MARCHF11 MARCKS MAS1L MASP1 MBD2 MBIP MCMDC2 MDC1 MDK MED1 MED12L MED16 MEF2A MEGF6 MEGF8 MEPCE MESP2 METTL2B MGAT2 MICAL3 MITF MLIP MLLT3 MLLT6 MRGBP MRPL38 MRPL55 MS4A7 MSH5 MUC19 MUC22 MUCL3 MX1 MYBPC1 MYCBPAP MYH4 MYH6 MYO18B MYO6 MYO7B MYORG NACAD NAV2 NCOA3 NCOR2 NDUFA7 NELL1 NFATC2 NFKB1 NIBAN2 NKTR NKX6-2 NLRP4 NLRP7 NLRX1 NOMO1 NOP2 NPIPA1 NPIPA5 NPIPB11 NPIPB5 NPR2 NRDC NRP2 NRXN1 NRXN3 NTHL1 NTN3 NUAK1 NUCLEOLIN NUFIP1 NUP214 NUP62 NYAP1 OPN1MW OR10G6 ORC6 OSBPL10 OSBPL2 OSMR OTOF OTUD7B OVOL1 OVOL3 P4HA3 PAK2 PARP15 PARS2 PAWR PAX6 PCDH15 PCDHA4 PCDHB12 PCDHB4 PCNX3 PCSK9 PDE1B PDZD2 PDZD7 PEAK1 PER3 PEX14 PFKFB3 PFKP PGPEP1L PHF12 PHF3 PHGR1 PHPT1 PIGA PIK3R1 PIP4P2 PIWIL4 PKD2 PKHD1 PLEC PLEKHG6 PLIN4 PLXNA2 PLXNC1 PLXND1 PMEPA1 PNMT PNN POLR1B POM121L12 POP4 POTED POTEH POU4F3 POU5F2 PPARGC1A PPL PPM1D PPP1R26 PPP4R3B PPP5C PPP6R2 PPRC1 PRAME PRB2 PRB4 PRDM16 PRDM2 PRDM9 PRDX1 PRG4 PRKAA2 PRKAR1B PRKCI PRKCZ PRKD3 PRKDC PROCR PRPF8 PRR14 PRRC2A PRSS1 PRSS56 PSAP PSMB7 PSMC6 PSME2 PTCHD3 PTEN PTGDS PTGS2 PTK2B PTOV1 PTPN13 PTPN3 PTPN4 PTPRA PTPRU PTS QNG1 RAB29 RAB40C RAD50 RADIL RAE1 RAI1 RALGAPB RANBP6 RASGEF1C RBBP8NL RBM43 RBMXL3 RBP3 RBX1 RDH8 REG3A RET RGS9BP RIMOC1 RNASEH2B RNF115 RNF145 RNF217 RNF224 RNF41 RNF43 ROS1 RPL17-C18orf32 RPL22 RPL34 RPTN RRP12 RSAD1 RSPH6A RXFP3 S100A16 SACK1H SACS SALL4 SAMD15 SAMD9L SARM1 SBF1 SBSN SCAF4 SCN4A SCN9A SDK1 SEC31A SEMA3F SEMG2 SERPINA1 SERPINA12 SERPING1 SERTAD3 SETD1B SF1 SFSWAP SFXN2 SH2B2 SH3TC1 SHANK1 SHPK SHPRH SHROOM4 SIGLEC1 SIPA1L1 SLC12A9 SLC14A1 SLC17A6 SLC20A1 SLC22A31 SLC22A9 SLC23A1 SLC24A4 SLC26A9 SLC29A2 SLC34A3 SLC36A1 SLC39A4 SLC39A6 SLC3A1 SLC44A4 SLC45A4 SLC4A3 SLC5A2 SLC67A1 SLC6A18 SLC7A13 SLC7A3 SLC7A8 SLC8A2 SLITRK3 SMC4 SMO SNIP1 SNRNP200 SNX19 SOBP SOCS1 SON SP8 SPAG1 SPAG16 SPATA31A6 SPATA31H1 SPATA46 SPEG SPEN SPMIP8 SPTB SRA1 SRCIN1 SREBF1 SRGAP1 SRPK1 SRRD SRRM2 SRRM5 SSX1 ST18 ST8SIA2 STAB1 STK11IP STRIP1 STUM STX1A SULT1C4 SUZ12 SYNCRIP SYNM SYT11 TAF1B TAF4 TAS2R30 TBC1D15 TBP TBX21 TBX3 TCEAL4 TCERG1L TCF20 TCF7 TCF7L2 TCHH TCP1 TDRD15 TENM1 TENM2 TENM4 TGDS TGOLN2 THAP5 TIA1 TIE1 TIMELESS TLE6 TM9SF3 TMCO6 TMEM125 TMEM132B TMEM132C TMEM132E TMEM192 TMEM200B TMEM247 TMEM67 TMPRSS12 TMPRSS13 TMSB4X TNFRSF10D TNFRSF11A TNFRSF1A TNFSF9 TNKS TNNT3 TNPO1 TNRC6A TNRC6C TNS2 TOB2 TOP1MT TOR1AIP1 TOX TOX4 TP53TG5 TPRN TRAPPC11 TREML2 TRIO TRIOBP TRPM1 TRPS1 TRRAP TSHR TSPAN10 TSPAN7 TSPY2 TTC21B TTC22 TTC27 TTI2 TUBA3D TUBAL3 TUBB8 TXNDC2 TYRO3 TYSND1 UBQLN2 UBR1 UBR4 UBTD1 UGT3A1 UHMK1 UPF3A UPF3B USF3 UTP20 VCF1 VILL VPS13B VPS13D VPS37B VPS9D1 VRTN VTN VWCE WASF2 WDFY2 WDFY3 WDHD1 WDR25 WDR81 WIZ WNK3 XDH XKR7 XPC XRN2 XYLT1 ZBTB34 ZBTB47 ZBTB48 ZBTB7C ZC3H18 ZC3H3 ZC3HC1 ZCCHC14 ZCCHC3 ZDBF2 ZDHHC8 ZFP36L2 ZFPM2 ZKSCAN1 ZKSCAN2 ZMYM1 ZNF100 ZNF107 ZNF117 ZNF124 ZNF135 ZNF141 ZNF142 ZNF233 ZNF253 ZNF254 ZNF257 ZNF285 ZNF419 ZNF429 ZNF43 ZNF430 ZNF431 ZNF460 ZNF469 ZNF473 ZNF479 ZNF486 ZNF493 ZNF497 ZNF503 ZNF506 ZNF519 ZNF534 ZNF551 ZNF57 ZNF578 ZNF605 ZNF610 ZNF616 ZNF626 ZNF653 ZNF66 ZNF665 ZNF675 ZNF676 ZNF679 ZNF680 ZNF681 ZNF689 ZNF708 ZNF709 ZNF711 ZNF714 ZNF721 ZNF724 ZNF726 ZNF727 ZNF728 ZNF729 ZNF730 ZNF732 ZNF736 ZNF737 ZNF780B ZNF784 ZNF791 ZNF813 ZNF814 ZNF841 ZNF845 ZNF85 ZNF850 ZNF875 ZNF878 ZNF90 ZNF91 ZNF92 ZNF93 ZRANB1 ZSCAN25 ZSCAN9 ZSWIM2 ZUP1
